Paper: PMC12132246 (part 3 of 10)
Source: Rummagene, which extracts columns of genes from supplementary tables. Genes are given as human symbols even where the study used another organism, and not in the table's order.

Column: media-2.xlsx-directDIA_Spectronaut_R3-Supplemental_Data_S1_Single-run_result_directDIA_Spectronaut_Replicate_3
Genes (2136): TCEA1 UTRN SERPINF2 RECQL TIMP2 RPS5 IARS1 LAMC1 LRRC59 SCAMP4 MATN3 LRRFIP1 TNXB DDX6 ITGB1 MID1 MCM2 KIF5B ICAM5 LUC7L2 SGTA ASMTL SCFD1 ABR CAB39 PTPN23 ATP6V1B2 TAGLN2 MMP14 LARS1 HSPA2 NFKB2 CSTF3 LRP1 COPA PUM1 POLR1C MTAP TIA1 YWHAE SCRN1 WDR70 SMARCC1 COMP IMPDH2 EIF5 SRSF1 CHMP5 CTR9 PSMD4 VIM ACLY RPS7 TAF4 REPS1 APOH RCC1 CCT6A LTBP3 NOP2 SBDS WDR82 ARPC3 GPRIN1 LIN28B ABI1 NFXL1 CASP3 HECTD1 AP3B1 KATNAL2 COCH CUL4B BZW1 NUP50 ANGPTL4 B4GALNT1 RBM39 TSLIG3B SHTN1 PLS1 RPL34 AMPD2 GPC1 RDX MCMBP WBP2 FBL PRPF19 TFRC USP7 STX7 LRPPRC UACA KPNA4 QRICH1 PRPF3 ENY2 GLRX3 RANBP1 TP53BP1 KRT10 HNRNPR DNAJC2 YARS1 RTRAF FGG CNOT3 ROCK2 WDR48 KHSRP BAG2 PRKAA1 CAPZB DHX16 BLOC1S3 TRA2B TTLL12 ARMC8 EEF1E1 ZC3HAV1L RPL12 FXR2 UMPS RPL21 MCM3 HPF1 COL6A2 BUD31 RRM2B MAT2B CSDE1 AP2A1 PPWD1 HSPD1 MTHFD1 SNX3 HMOX1 GTF3C4 ZC3HAV1 ARHGDIA LYPLA1 GGA1 ACAT2 BANF1 KRT2 ARFGAP2 HLA-A OXR1 LSM2 CSTF1 EPN3 AP3M1 COL11A1 PPFIBP1 ARID1A PQBP1 KDM1A FSTL5 GPS1 CWC27 NANS CLTA RBM26 CHST14 POLD2 STRBP TRIP13 PAK4 MOB3A PSPC1 PACSIN2 MOV10 TARS1 SND1 ACIN1 ZNF706 ENO1 TMPO COL6A5 GMPS WDR13 PPP2R1B NME3 PSMD8 MARCKSL1 TCP1 RPL19 FAM3C COL18A1 SPAST TBCA FLNC ATP6V1A CUL4A TRIM28 TOMM20 C3 SMARCE1 DDB1 COTL1 NEBL ELAVL1 NAA15 TPI1 NACA DNAJB4 PSMA2 PAICS SUB1 PSMC4 CLUH AIMP2 SZRD1 NEDD1 RPS4X EIF2B5 SMC1A RRM2 FXR1 SRI AHSG BCAR1 CREB1 PFN1 SUPT5H PDIA4 EDF1 BRK1 FARSA DDHD1 PSME4 CASK YAP1 RPL24 HDAC1 PBDC1 UBA1 GART TWF2 CTSV CCT7 ARIH2 CTTNBP2NL ZYX NSUN2 LASP1 CDK2 TRAP1 PHF14 SMCHD1 CNBP STRN4 ESD SNF8 CD81 QARS1 STRAP RPL35A CHID1 THBS4 TUFM YKT6 ADH6 SEC24C HEATR6 RPRD1A DIAPH1 PSMD5 PRKAR1A MYH10 QTRT1 EIF3F SCLY HNRNPC ALKBH5 EML4 TGFB2 RAB1A NAA25 ECHS1 CRYZ DDX39A GGH TRIM25 TWF1 CLIC4 CTCF PHF6 F10 CNP RNF2 ACO2 RPS6 CNN3 DNAJC9 MARCKS AP3D1 SSB COG5 TTI1 PA2G4 SNX9 H1-10 C1QL1 GMPPB STK24 SEPTIN11 CAPN1 TFPI ALB ECPAS LEO1 FUBP3 GOT2 PSMA1 UBE3C HNRNPAB PPP1R18 ACTR1A PPA2 RPS13 RAB7A DTYMK EIF2S3 PSMD11 LOXL2 GPALPP1 AGRN RAN XRCC6 UBA6 DDX3X GFUS RPL27 TXNDC5 EXOSC8 SAFB C1QL4 HNRNPU PALM FAM50A OTUB1 BSG PAPOLA PRDX6 PSMA6 RCC2 SEPTIN9 AP1B1 COL1A2 IGF2BP1 EZR PSMC5 PRPF4 TLN1 CDC40 DEK PSIP1 DDX39B IPO11 MAPT ISYNA1 RSRC2 MAP1S NUF2 TPT1 NME1-NME2 HNRNPD DACH1 HARS1 DPH2 LSM8 NUFIP2 EIF3I LMNB2 PPP1R21 SPAG9 RNH1 CARM1 ADAT3 U2AF2 GALNT2 MAX PABPC4L VAT1 NRBP1 TG DNAJC7 THOC6 GNAI1 EPRS1 GSTK1 XPOT NDE1 WWTR1 EEA1 FAM91A1 WTAP PPCS PPP2R2A PFAS RSL1D1 TOP1 PPP4R2 DAG1 ZWILCH LDHA PDS5B QSOX1 SEC22B CPSF1 MDK PML ALDH3A2 SNRPD3 COMMD5 MRTO4 TUBGCP2 RPS23 TP53RK METAP2 DYNC1LI1 RBM10 CPSF6 LRBA SAP30BP PLOD3 WDR5 AHSA1 SDCBP ATXN10 PRDX1 VTN EML3 TK1 PAFAH1B3 UBQLN1 MCTS1 FBLN1 ACAT1 PPIL1 DDX5 HK1 GNPNAT1 MCM7 DUSP12 COG4 CTBP1 ADNP PUS7 SPECC1L TPM3 STXBP1 KPNA3 RPL22 ACTR2 ENO3 SH3GLB1 PPP2R5D TNPO1 PSMB7 LMNB1 PGLS TBCD GYG1 RPL10A POLR2H DCTN3 WDHD1 SDSL RRM1 RAB3GAP1 RPS10 PLAA IDH1 SEC23A PRKAR2A AGAP3 EFEMP1 DUSP3 CRTAP FGF20 POLR2A TOP2A PBX3 RPS19 NUDT21 GYS1 ZNF598 GET3 NCBP1 SLK EXOSC2 CSTB UBE3A SEPHS2 SNRPE PSMD7 ARHGEF2 MPRIP TOMM34 SKIC2 LTBP4 CCDC43 EEF1D LARP7 UGP2 HNRNPK AQR IGFBP4 ALDH1A1 SRPRA RBBP7 AGO2 PUS1 MAPRE3 SRRM2 PITPNA VPS36 EIF2B1 YWHAH SNX1 RPA3 NRDC PRPF40A HSPA4L ISG15 MAP7D1 IRF2BPL GEMIN5 HS1BP3 KRT9 SRM EIF3E THOP1 IGF2BP3 GNL1 UBR4 PBK TP53I3 ERI3 RPL13 DPF2 WDR1 RNPS1 GNE NSFL1C INTS3 RPS3 IPO9 CLIC1 SERPINH1 COL6A1 PPP2R5E SRSF3 TAF15 HNRNPA1 RPAP3 P3H1 CCT8 CAPN2 CSRP2 ADH5 NHERF1 ZC3H6 CTPS1 CPSF2 POSTN CBX5 EEF1A2 STAG2 USP8 TGM2 WDFY1 EIF4B ADISSP ATIC SNRPB2 VPS26A ARPC5L SLC33A1 PDAP1 C11orf68 TSC22D2 PTPRS HDLBP SEMA3C SHOC2 MTREX RCOR1 HOOK3 MYH14 PRRC2C PIN4 NUCKS1 CFDP1 HCFC1 DNAAF5 VPS28 ANTXR1 G3BP2 RPS8 DKK1 A2M SCYL2 XRCC4 PMM2 LRWD1 HGS DR1 PRKAA2 SNU13 YLPM1 CHERP PRPF8 SMARCD2 DPP9 SF3B6 PLCB3 B3GALT6 LUC7L ZC3H4 RNF25 TPD52L2 KIFBP LIMS1 PSMC1 LAP3 CHMP1A CSTF2T EIF4G3 OPA1 KTN1 RPS2 BROX AIMP1 PSMD3 TOP2B PSMD9 PZP LPP EXOSC5 SEPTIN2 SF3B5 SMC2 TMOD3 ADAMTSL1 BLM EEF1A1 STX18 ARPC2 PTPN12 FRG1 DHX36 SPTBN1 OTULIN S100A10 SEPTIN6 EHD1 ANXA2 ACTR10 HNRNPL SART3 PSAP GGA3 FKBP3 TSN PPIB VPS35 WDR43 GRN MAT2A MYO1C COPB2 FHIP1B KHDRBS1 RELA NCOR1 ILKAP PTP4A2 C7 EIF3D EIF4G2 CSK EIF4E CFAP20 PEF1 HNRNPH1 METAP1 GDI2 VPS26C NUP62 EIF1AX HDGF DCTN4 TJP1 UFL1 VWA5A GAMT ARID1B IMPA1 NCDN SIN3A NOTCH1 PSMD6 PRPSAP2 RAB21 COMMD6 NASP DCTN1 CSNK2B CAPNS1 KPNA6 PSMB2 POLR1B NPTXR CHST7 GATAD2A VCL EPHA7 PMVK HMGA2 STRN EMG1 NUDC STMN1 CAST IARS2 RELCH GAPVD1 RABL6 CUL3 MYH9 SPG21 GSN HBB DBR1 CENPV PPM1A RPL18 MMP15 WASL PPP2CB RPL8 CYFIP1 SEMA3A ARL8B UPF1 RPL9 TRMT5 DSTN CRK NACC1 PLPBP ADSS2 PGAM1 HSPE1 BCLAF1 INTS7 GNA13 PDLIM1 YWHAG ALYREF UBL4A SMAP1 RBM15 UBTF RPL23 PDIA3 GCA ADAM10 PPP1CB PANK4 CSTF2 CNOT9 KPNA2 BASP1 LIN7C TTC5 PABPC1 RANBP3 CAPRIN1 RBM12 SEPTIN3 PSMA7 CIRBP UBE2S MAP1B OLA1 SNTB2 SRP14 TPM4 MED22 SH3GL1 ELP2 CELF1 DCAF8 RSU1 PRMT5 PPP1CC BCCIP CDK12 MCM5 MAPK14 KPNB1 GOLGA3 DHX15 KIF1A LMF1 NMT1 KRT14 HP1BP3 PFDN5 RHOG FAT1 GASK1B COL5A2 MOB4 FAHD1 TBC1D23 GZMM EXOSC7 ME2 UBFD1 ALDH9A1 NOP58 ST13 SAE1 MED20 RBM17 AFP PYM1 GSR UBE2M ATG3 UFM1 ITIH2 TES RPL11 TUBB4A TKT PFDN6 ASH2L PFKL LIMD2 SEMA4C SAFB2 EIF2A CRIP2 RAP1B ARID4A USP39 NAGK TUBA1C RRBP1 ERVK3-1 SF3A3 SH3GLB2 STAT1 HSPA9 CPD GSK3A FERMT3 PABPC4 SORBS2 AHCY ATP5F1B CCN2 AVL9 PSMD2 CLU PLCG1 USP10 TCOF1 TUBB2B SLITRK6 LRRC40 RAB35 ASNS DBN1 GSK3B POLB PTPN11 PDCD6IP TRIM3 COL6A3 MAPRE1 IST1 NCAPG DIABLO UGDH CYRIB VPS16 DCAF13 AIFM1 RPL18A MAVS CTDP1 HNRNPDL PRDX5 LNPEP FDPS PPIAL4C PFKP ACTBL2 FJX1 MED11 ADSL PSMD13 COPS7A MON2 KDM3B RHOA CKMT1A DPP3 NOP10 S100A11 RACK1 LYPLA2 HECTD3 HNRNPA0 ENO2 NEO1 PYCR3 F2 SORD TM9SF3 CHRAC1 NOLC1 RUVBL1 MAPK15 THBS3 PACSIN3 LTA4H CAND1 EPHA2 PDS5A SNRPA1 CHST3 RPL36 APRT HMGB1 TFIP11 OGN ARPC5 EPB41L2 SUGT1 OLFM2 WARS1 GSTO1 FKBP4 TBL3 C4A GAA APP MPG NELFE ILF3 RBX1 TBC1D15 VASP RAB11B HSP90AA1 POLR2E TUBA4A ZNF326 STAM ATXN2L AK1 SNRNP200 SERBP1 NOTCH2 RBM3 CAND2 HDAC2 OGA ADGRL2 PRPS1L1 MYG1 TIMP1 RABGGTA RCL1 MED25 GRB2 PPA1 SRP68 PREP ARPC1B TGFBI MMP11 HSP90AB1 HDAC6 HEBP1 UBA3 MAP4 PCBP2 UBAP2L SF3B2 DNM3 PSMD14 LSM12 NPM1 IGF1 GCN1 EIF4H DCK ACTN1 EPHA5 YBX3 PPP1CA PLOD2 SLC3A2 YWHAQ SRRT CORO1B NEK9 EML1 CIAO1 NFYC HSPA13 STX12 SMS ANKMY2 RPL6 MDH1 PTGES3 PDCL3 PFDN1 UBQLN4 BTF3 RBM19 PSMA3 NAA20 SNX5 KRT5 MTA1 DDAH2 RPS27A NECAP2 B4GALT1 FEN1 XPO1 ACTR3 PPIL2 ACTL6A IGF2 MRI1 RPLP1 AKR7A2 FUBP1 MYADM PSMB1 MARS1 RNPEP GSPT2 CCT4 MTMR6 UBR5 PAIP1 NDRG3 EXOSC6 NUDCD1 RING1 LSM3 RPL5 FNTA CCT3 USP9X GTPBP1 CIT ARF4 WIZ HERC4 SNX2 POLR1D GOLPH3 TUBB GARS1 PSMG1 MEAK7 TPH1 SF3A2 AKR1A1 DHX57 EIPR1 NELFB NPEPPS MAPK3 BZW2 NOSIP SYMPK TBCE SEC24A HTT ZNF622 ARHGAP1 RFC3 CHD4 QDPR TLE1 CSRP1 PTPRF HIBCH MYO7A TRMT1 RAD21 HSPBP1 APIP CRKL PGM2L1 DNPEP COL5A1 PAFAH1B2 GNB2 NXF1 PAPSS1 CGGBP1 GNAS EEF1B2 PSMD12 DNAJC8 CIAO3 HNRNPLL PSMG2 NLE1 LSM6 MEPCE PHF5A SNX17 KIF11 RPL7 TRMT112 SF3B1 STIP1 CCT2 PGD CTNNA1 GATAD2B CRLF3 NPM3 MTOR SQSTM1 CPNE1 EIF3K ETNPPL GTF3C5 LGALS3 EDC3 CCDC80 QTRT2 KIF13B PRPF6 MCM6 TXNRD1 ZW10 TXNL1 F9 PRDX3 TENM3 IPO7 UTP15 AK3 RPS25 COPS4 GTF2A2 CUL5 ARIH1 UTP4 SRC AGFG1 PAM RPL27A GFPT1 GINS4 FLII NUMA1 SEPTIN10 XRCC5 CLSTN3 THOC2 MRE11 ARFGAP3 GTF2F1 FUS RBM25 RSF1 VPS13C PDCD5 PSMD1 LMNA CMAS RUVBL2 MACF1 PSMC6 NAP1L1 ARHGEF18 PPP2CA COPE PCNA ECHDC1 ARCN1 IWS1 CLPB MAD1L1 RFX1 GAK GLTP OSBP PFKM OGT LGALS1 FKBP5 DDX17 DNAJC17 PPME1 TBCB GLOD4 TKFC CLASP1 RPLP0 GNAI3 PHACTR4 TALDO1 GDF11 THSD4 RPL7A VBP1 OVCA2 ANG DNAJA2 WASF2 MEN1 CDV3 MVP SRSF9 PRPS1 PSME2 RPRD1B PARVA JUP ATP6V1H NHEJ1 SF1 PFDN2 ITIH4 G3BP1 DUT EDC4 NRG1 AP2B1 PGK1 SLC39A10 APOM SF3A1 CTPS2 SEPHS1 ACBD3 CACYBP TFCP2 CHMP1B SMAD4 NCAPD2 CBFB AASDHPPT MCM4 SEC13 EIF4A3 ARHGEF7 AKAP8 B3GAT3 CCAR2 IGSF8 PDLIM7 TUBB6 SSRP1 GAPDH ITIH3 HMGA1 ARHGAP17 PRDX4 HSP90B1 CEMIP2 JPT2 RPS16 IRGQ HMGB2 NAA10 PSMB3 LARP1 CDK1 SNX12 ACP1 SRRM1 PRRC2A DOCK7 ABI2 AP2A2 LDHB FTO RAB41 DLGAP4 SNX6 GLMN CXCL3 PSMB5 RBMX EFTUD2 PLAU ANXA1 FBXO2 RPA1 COMMD3-BMI1 SRPK2 CS MTA2 EEF2 GSPT1 PTK7 SF3B3 ELOC PPP2R1A MYEF2 SERPINA7 EIF2B3 EIF3H AARS1 ACTR1B TEKT4 FAF1 SNAPIN PSMC2 LANCL1 MYL6 PAK2 YTHDF3 COPS8 FSCN1 CNN2 DBNL MON1B NONO SAMD1 NCOA5 PLCG2 ARFIP1 HGH1 CKB PUM2 PCBP1 CLTB PRCC USP22 BOP1 TXLNA STRN3 ZPR1 SMC3 LRSAM1 CRMP1 CCDC22 RABGAP1 WIPF2 CBX1 TXNDC9 GC SLC4A7 TAOK1 MAPK1 DHX9 KPNA1 MTDH HDGFL2 TTC23L XRN2 RARS1 RNF7 DNAJA1 THOC7 PPM1G CAMSAP2 TMOD2 ROCK1 YWHAB EXOSC4 RAB5B SLTM PEBP1 EIF3M USP15 AFDN TENM2 BEND5 SEC16A RPS20 UBE2Z INTS13 ALDOA SEC24B EHMT1 ZC3H15 GLG1 NUCLEOLIN GNB4 HSPB1 UROD PSMA4 KARS1 PSME3 MINDY3 NIBAN2 TBCC PRRC1 PDE12 CBL COL12A1 DENR YWHAZ ETF1 NAE1 EIF4A2 DCTN5 SNRNP40 MSH2 GTF2I CHEK2 DCTN2 SMARCA1 AOPEP UBE2T CCDC6 RACGAP1 RAVER1 UFD1 EFHD2 EXOSC1 INPPL1 FARP1 GPHN SPTAN1 RPS3A RUFY1 LUZP1 GNAI2 UBE2V2 FMOD POLR1A SH3PXD2B SCYL1 ITIH1 ANGPT2 ACOT7 MBNL1 PRIM1 OSBPL1A COPS6 B4GAT1 CD151 CUL2 PSMB6 MGAT5 SYNCRIP STEEP1 NMD3 UBE2N TATDN1 LSM4 SMARCA5 LAMA5 CTSB UBAP2 DYNLT1 RTF1 LUM RPL15 ZFR NARS1 CWF19L2 EIF5B COPG1 CNOT1 RNMT RANGAP1 FLNA POLR1F GSTP1 EXOC7 DIDO1 CCNK TRIP12 MAP3K20 PGM1 ESYT1 USO1 HNRNPA2B1 GMPR2 ZNF428 FCHO2 CUX2 TIMM13 NELFCD DAZAP1 TOM1L1 POGZ LYPLAL1 SPAG7 APLP1 APEX1 SPR AHNAK BAG3 CFL2 PWP1 TUBB3 APOB TBL1XR1 SEMA3D PRMT3 NOP56 NME1 RPL4 TRMT6 POLR2B EIF2B4 DPYSL5 MYO18A CORO6 RGMB PPP1R12A HINT1 JAG2 UBA2 HUWE1 EIF6 RFLNB HSPA4 UPF2 RAE1 DTD2 NECAP1 PCM1 VCP SMG9 CLTC EIF2B2 CAP1 IGFBP5 HAPLN3 SNRPD2 CDYL KNTC1 H1-0 ZBED1 CARHSP1 SNUPN RAC1 PLEC VPS29 NAA50 FSD1 ABCF1 TRIO SEC23IP COPS7B RMDN1 PDXP NAPA TRA2A STAMBP SRP54 MAGEA4 APOE SUPT16H SKP1 AP1M1 POLR1G TSPAN14 RPS14 ARF5 CBLL1 SHMT2 SSU72 TMEM132A DCTD PDXK QKI SETD3 GIGYF2 UBE2E1 CDK5 PSMB4 HNRNPM ARHGEF1 PLAUR HNRNPUL1 OSGEP RPP38 STMN2 ADRM1 CAT HNRNPH3 HAT1 ABRAXAS2 ENAH BAG6 DNAJB1 PSMC3 PKM PRKDC RTCB CLEC3B SRP9 SYNM XPO7 SFPQ CLEC11A CFL1 PLIN3 UBE2K THRAP3 IQGAP1 HABP2 TNPO3 SNRPD1 PCMT1 PPP3CC MATR3 RPL29 RPL23A SMC4 PICALM ITPA CCDC93 EIF2S1 NUP155 CTBP2 SMARCD1 TRAF2 PPID SUPT6H SHMT1 ELAC2 DRG1 EIF4A1 TSPAN5 MED27 CRACR2B ZC3H18 UBLCP1 SERPINB6 CDC73 SEPTIN7 EIF3A SF3B4 CAPZA1 SEC31A MAD2L1 METRNL COPS2 MACROH2A1 PLS3 CCDC124 STK26 TCERG1 POLA2 DIS3 ATP5F1A VPS4B ITM2B PYGB CUTC CNDP2 VAPA RPL14 FKBP1A SRSF11 SNRPF PYGL FARSB DST COPS3 ISOC1 NUDT2 RPSA CORO1C GALK1 NKRF ATP6V1D MORF4L1 CTNNB1 SON DCUN1D1 LLGL1 BTF3L4 CLASP2 FKBP10 KLC2 RAB6A CELSR2 ASPSCR1 RAB3GAP2 IGF2BP2 OLFML2A XPO5 NUP88 PURB TNKS AP1S2 ERP29 NAMPT PGGT1B PLRG1 CPOX RALBP1 ATP6AP2 PPP5C LUC7L3 BAZ1B ANXA11 EEF1G ACACA ACAP2 RPS26 PLOD1 PAK1 HNRNPF PALLD HSPG2 SERPINF1 RPS15A MVB12A CDC42BPB PITPNC1 CHAF1B NSF COL4A2 CIAPIN1 EIF3J NPLOC4 TFG ALDOC RABGGTB ADGRG6 SRSF7 PDGFC OLFM1 EPN2 RPL10 ZC3H14 ACTN4 PRPSAP1 TRAPPC3 TIAL1 ZRANB2 ARL2 SRPK1 HMCN1 RALYL IPO8 FAM120B PDCD6 PSME1 AAK1 KLHDC4 DDX27 RPS12 SMARCC2 RBBP4 THBS1 U2SURP IGF2R PDCD10 COPZ1 TXNL4A SWAP70 CD2BP2 DRAP1 GMPPA EIF3L TARDBP CWF19L1 ADK MDH2 ANXA10 LZTFL1 LYN CCAR1 GCFC2 PLXNB2 RAB10 IGFBPL1 EIF2S2 VAC14 SEMA3F HSD17B4 GIT1 BLVRB RAB5A MAP2K2 GLA UFC1 RBM8A UBQLN2 NXN TBC1D13 ABCE1 USP24 CST3 NUDCD2 FN1 UTP25 SLC4A1AP CAP2 POLR3C DDX23 AK2 RPL3 CCT5 ENSA CDC37 PTBP2 BRD9 CHORDC1 MED23 ALDH7A1 PAXX PSMA5 SRSF2 STAT6 DDX42 MVD DARS1 LRRC47 EIF3G POLR2L SGTB AP1S1 PRMT1 BAX CHMP2A SH3KBP1 PLAT GNB1 SMU1 WDR77 MDC1 H1-5 RP2 GTF2F2 AIP BMP4 CARS1 NIBAN1 PNN SERPIND1 WDR11 UBE2I RPS9 DNPH1 SERPINE1 HMGB3 GDF15 RAPH1 POLD1 EHD4 PKN2 RTN4R TLN2 TBC1D5 GABPA STAT3 GRHPR RTN4 PTBP1 RPS18 HGFAC ATG16L1 DDX46 RAP1GDS1 ARID3A PCNP UNC45A TPP2 FNBP1L ETFB EPN1 ADAR PAF1 RPA2 SIRAL1 PLG PARK7 TRIP10 FIS1 PAFAH1B1 ATF6B CORO1A C5 CLSTN1 SNRNP70 NUP54 MBTPS1 CDC42 EWSR1 CRLF1 PCOLCE2 F5 FSTL3 CBX3 RPS11 ILF2 RANBP2 XPNPEP1 SRGAP2 MSN RTCA GLO1 GPI ANK2 BAIAP2L1 CPSF3 CMPK1 TPR ARAP1 PDIA6 GPD1L HEXB NAP1L4 DNMT1 RPS21 DDX21 MTA3 MAPK11 BUB3 PITHD1 USP5 GNA11 CSNK1A1 MET BAG5 CCDC9 RPIA PPP1R7 CLINT1 API5 PTPRZ1 MGAT1 NCKAP1 WBP11 NELFA H4C1 CCDC25 M6PR ASRGL1 SPIN1 CAMK2D DYNC1I2 ROBO1 TAF5 PARP1 ACTC1 ABCB6 CEP192 OARD1 KRT1 CSE1L LAMTOR2 HSPA8 RPL30 APOC3 SMC6 L3HYPDH RAB5C UBE2L3 GBE1 ERH DDX18 AKAP12 GANAB XYLT2 IPO5 VTA1 MINPP1 COPS5 ETFA IGFBP2 RNASE4 CAD NEU1 LAMB2 SHC1 TUBB2A DNM2 DNM1L PPM1F FASN SNRPA TGFB1 BRD4 SNX27 PDLIM5 CA11 MVB12B SAAL1 KDM4A SUMO2 DTD1 PSMF1 MCAM PPT1 PRKG1 COL3A1 STAT5B PFN2 BLVRA XTBD1 ANAPC7 FERMT2 GIPC1 POLE3 SCPEP1 FBXL18 CSPG4 COPB1 EIF3B UCHL5 TAF10 PHGDH IFT27 ANKFY1 ERP44 MCAT GFER HSPH1 SARS1 RNF114 HSPA5 PRIM2 DYNLL1 MED4 MMP10 PUF60 GLIPR2 PITPNB SBNO1 DLGAP5 VARS1 FLNB MFGE8 CYCS TSG101 MMS19 DNAAF10 ELP1 CHST11 UBE2O TUBB4B ARL6IP1 NUP93 SYNE2 HNRNPA3 SEPTIN8 CAPZA2 TTC1 APLP2 SACS COL1A1 THUMPD1 NIT2 ACTG1 EIF4G1 AGO1 NOTCH3 WDR26 IPO4 AKAP8L ZNF207 EXOSC9 NUCB1 INPP4B TUBA1A CUL1 SDF4 DPYSL2 RRP9 HIP1 RALY DDX1 PPIA THYN1 TRIM33 ATP6V1C1 PCYT1A DDI2 NHSL1 CASP6 AP3S1 OGFR GNG12 SLC25A15 YPEL5 MANF GSTM3 DYNC1LI2 RPLP2 TCAF1 YBX1 NIT1 COPG2 ACOT13 AP2M1 PCED1B DYNC1H1 CKAP5 PTK2 ARHGAP12 ARL3 DLD NTMT1 POLA1 MOSPD2 LTBP1 TUBB8 G6PD TBCK DLG1 APPL1 AAR2 ARL8A USP14 KIAA0319L PPAT XPO4 LSM7 DCPS TOMM70

Column: media-2.xlsx-LibraryDIA_Spectronaut_R1-Supplemental_Data_S1_Single-run_result_LibraryDIA_Spectronaut_Replicate_1
Genes (2441): PPA2 RAD50 HNRNPUL1 WDR3 KATNAL2 CAVIN1 GPC1 OTUD6B H1-10 DNAJC2 CARS2 SMAP2 ERP29 CRIM1 BMP1 MPG TG VCL COPS6 DDAH2 EIF3H CXCL3 TUBB2B WASF2 COMMD3-BMI1 SPG21 SUMO1 ATP6V1E1 SMCHD1 WDR36 NAP1L4 FOXK1 BLVRB CAPN2 INTS7 UFD1 EHMT1 GNPTG BOP1 WNK1 COL3A1 IPO8 TFIP11 BRD9 CRLF1 VCP BPNT1 PPP2R5D IAH1 ECHDC1 PGAM1 TAB1 RPL9 SEC24C HEXIM1 CXCL6 ABR EFHD1 MCMBP RHOG LFNG AAR2 ARHGAP1 SSU72 EEF2 SEC24D VPS51 SRRM2 SNRPA CD81 HS1BP3 SEPTIN8 HSPA4 PABPC4 VIRMA TRIP12 SORBS3 ANP32B GBE1 PSMD3 PDAP1 NRG1 TTC5 STK24 SERPINB6 LMNB1 POLR2C SPECC1L VTA1 COPS7B DNAJC17 NUCB1 MVB12A RPRD1A TUBB2A RTCA LARP7 RPL3 EIF3K PDCD6 PSMA4 PPP4R2 ANKFY1 MTREX C3 MAP3K7 STUB1 GFER COPG1 ZNF428 SMC3 RPS6KB1 CHD4 SUPT6H HSPA4L POLE3 RAB3GAP1 WDR18 PRDX3 PAFAH1B3 MYG1 HAPLN3 RPAP3 RPS26 SIRT2 ACTR1A HMGB3 NFKBIB UBE3A TMA7 MTDH HOMER1 POTEI FLNB SMC6 TPP2 XRCC6 AKR7A2 PPFIA1 POLR3D TRIR UNK MAD2L1 RPUSD2 RPL10 ECPAS IGF2 PRPF19 PPP2R1A LAP3 RPS18 SNX1 TGOLN2 CFAP20 SCYL1 CNOT3 LTBP3 C4A HDGF BASP1 PAK4 TRMT61A MACROH2A1 SNAPIN VPS25 DHX8 RRBP1 HLA-A BCAS3 UGP2 GLA ADH5 PFDN5 FKBP4 SEC23B GNA11 METRNL ANK2 CAP1 SND1 IPO4 QSOX2 PAK1IP1 CDK5 TRMT112 FUBP1 RCCD1 AIDA ARHGEF7 COCH PRKACA STRIP1 SNRPD2 HCFC1 UBE2V2 FDPS RCC1 VPS26B GSTM3 CLINT1 NMT1 CENPV GMPR2 EXT2 HSP90AA1 SLFN14 PUS7 SMG8 NAA15 PYM1 PPIL1 NUP50 TFG PDCL3 TRIOBP SAFB2 HSD17B4 CTTNBP2NL ZNF622 RTN4R RAC1 PCK2 FASN SZRD1 SKP1 HSPA9 WDR13 MED11 EEF1B2 CLEC11A AKAP8 CPSF6 NEO1 SCYL2 PFKM PTK7 SGF29 TRMT1 ACTL6A POLD1 RTF1 STAT3 RPL35A HGFAC MCAM RTBDN PSMG2 EFTUD2 RPRD1B NAE1 LYPLA1 EFHD2 ATF6B GMPS CDC73 IFT27 EXOSC7 MDK ADGRG6 PKN2 OGA GAMT ISG15 FKBP5 LAMB1 NUDCD1 PRPF8 WDFY1 PARVB AARS1 CPSF1 RPL24 RBM4 YWHAZ OSGEP RBX1 MTM1 BANF1 CA11 SNX6 PSMF1 TAF10 PRPSAP2 PSMD12 OTULIN PGK1 POSTN MTMR6 GTF2I EIF4E GRN PLG ENSA RPL5 OSBPL1A RANBP3 PYGL PRIM1 TAGLN2 RTN4 WDR5 EXOSC8 THOC1 TOP2B SNX5 NANS PRDX6 HNRNPH1 KHSRP LONP1 RAB1A CHERP LIMS1 BDNF RELA AGRN HNRNPK MCTS1 POGZ SAP30BP CELF1 EIF3J HNRNPH3 NHSL1 PGGT1B CASP3 EPHA2 ISOC1 RAB6A EED NXF1 SF1 MTA1 TBL1XR1 SRPK2 DR1 PAXX CHPF WIPF2 SYMPK PRDX4 ATRX EIF3D DBR1 STK38 HDGFL2 UPF1 CAB39 RBM10 CCT2 ZC3H15 PNN PPM1G CSTF3 TGFB2 RARS1 XRCC5 APOM PGAM5 RPS6 MGAT5 AKT2 LRRFIP2 RPL7 MTAP RAB21 RPL14 DNAJA1 MTHFD1 CDC27 CRLF3 USP10 PRPF38B CUL4A ACAP2 ATG16L1 SNRNP70 ST13 CTBP2 NME1 RPL11 RNASEH2A UROD MANF SHC1 PFN2 SBNO1 ACO2 ITIH2 CAPZB WDR70 EIF3B GARS1 SCPEP1 GSTP1 MCM2 STARD10 STXBP1 TES DPH2 DNAJC7 EZR ADGRL2 MGMT KIF1A PIK3C3 GALNT16 KTN1 SMAD4 EIF3F ETFB STRN FMR1 TTC9C ARHGEF1 RPA2 SHMT2 GAPVD1 LSM2 CDV3 DHX36 FBLN1 THOC5 IPO7 EXTL2 KDM3A CWC27 PPP1R12A TIAL1 POLR1B SF3B5 UBE2C NUDT5 PDXK NMD3 AP2B1 RABEP1 NCAPD2 GOLPH3 EPHA7 IRF2BPL CLIP1 ESYT2 UBE2G1 HABP2 LDHB RANGAP1 ITIH4 TUBA1C LGALS1 TPM3 NCK1 KPNA3 SORBS2 CHAF1B TRIM28 NPEPPS FEN1 GIT1 RPL13A ADAT3 KIF5B AMPD2 SUGP1 APIP ARL8A DBNL COPS2 S100A10 RAB2A EPS15 ARFGAP3 PSMC4 COL1A2 YTHDF2 RACGAP1 PDLIM1 SEC16A RPS20 PEF1 YWHAQ NRF1 KIFBP SMAP1 STAM PSMB7 PPM1F GPRIN1 TOX4 ANTXR1 MYO18A AGL DDX39B NUP205 LTF DLG1 DRG1 ASRGL1 STEEP1 UFL1 CDKAL1 PYCR3 WDR1 YWHAG VAPA PSMD7 BAG6 GPD1L NUCKS1 RIPK1 COL6A3 PITHD1 PCOLCE2 PRRC2C ELP3 KRT2 SNF8 TRAPPC3 PAICS IMPA1 SSC5D LAMC1 RPS16 SARS1 ASH2L AIP MED20 RNMT DDHD2 COL6A1 LRPPRC COL5A2 ARFGAP2 ACACA RNASE4 RAB14 NUDT2 CCNB1 ZFPL1 KNTC1 RNF20 NOP2 GRHPR NDC80 DKC1 RABGGTA TXLNA TCEAL4 USP11 MPRIP LDHA SMARCD2 TBC1D5 GTF2A2 SEPTIN9 SUMO2 CAPZA1 ZC3HAV1 AARS2 RANBP1 GOLGA3 RPS8 CCDC88A MORF4L1 RPL18A GPKOW PPP2R5E EIF2S1 THBS1 ACTN1 PDCD4 GNB2 RPL19 GASK1B TSG101 POLR1E ACAT1 BRD4 GDI2 NADK PLS3 COPB2 CBX5 ACIN1 NRDC CFL1 ANXA1 CD9 UBE2Z PSMC5 SHTN1 CHST7 EXOSC6 GDI1 SCAMP3 TUBGCP2 CBL HMGA1 ARPC5 AIMP2 ME2 STRBP TMEM132A RTN4RL1 GAK WDHD1 EIF4A3 ACOT13 DDX42 UBTF RAB6C RPL15 PDCD6IP MAPK14 UBAC2 SNRNP40 TPT1 HOOK3 EIF3M PPP5C LCMT1 TTC4 BOD1L1 NOSIP PPFIBP1 ANG PPM1A MDC1 WASHC3 ARHGAP27 TRIO ARPC1B STXBP3 ATG7 USO1 ATG3 ARPC5L EEF1G GGA3 KPNB1 ITPA CDK17 TRA2A PELP1 SNRPF ABHD14B RCC2 RPSA ANXA11 MEAK7 MAPK9 HMGB1 KBTBD11 KLC2 PSMD1 CTR9 EDF1 NSFL1C ERI3 MAP4 ACP1 VPS37B MRTO4 PPIH KPNA6 GLRX3 PSMA6 RPL18 OTUB1 HNRNPAB NTRK3 SRP72 CD2AP MAPK1 PFKL TOMM34 TRA2B NT5C2 PSMD5 PABPC1 ASNS POLR2E OSBP DDX6 HNRNPM PA2G4 NDRG3 ACBD3 MYH9 RPL34 HMGN2 KPNA2 BECN1 KIF2C THYN1 CPNE3 UBA3 PRPS2 SRSF1 CHST12 KIF11 IGFBPL1 PAM CERT1 ADAMTS7 HSP90AB1 MGAT1 BCCIP KLC4 IST1 STRAP GTF3C3 TOMM70 USP24 RRM1 LMNB2 ATXN10 DYNLL1 EIF4B PRPF40A GABPA CTBP1 OLFM1 KLHDC4 HNRNPU SEC23IP SNX12 SH3PXD2B PLOD1 RPS25 UFM1 MRI1 DNAJC9 IARS1 NHERF1 ERRFI1 GCN1 GALK2 GDF15 DPF2 TBL3 PIN4 SERPINF2 RIC8A HMGCS1 NIBAN1 NOP10 WTAP ARPC2 DENR SF3B3 RUFY1 PHF14 SORD HNRNPF WDR26 PCM1 NEDD4 CNBP TALDO1 ILF2 PHGDH TGM2 NFATC2IP PSME3 PRRC2A RPL23 H4C1 ITCH MASP1 DCUN1D1 DDX18 CIRBP GTF3C5 ANKRD28 DNMT1 CUL2 GALE SPAST ZNF598 RP2 BCAR1 SEPHS1 TOMM20 EIF3A TKT MMP14 PSMC2 SAAL1 YBX1 SNX3 CRYL1 CKMT1A NUP93 SLC39A10 ASMTL ANXA2 RPS29 PARP1 PLEC THBS3 SMARCB1 TJP1 PSMC6 LRRC59 WDR82 PLCG1 DNPEP NACA ARID1B S100A4 BRK1 STK4 EIF2D NIT2 TUBB4A MED4 PFN1 DDX39A SHOC2 LRRC40 CHST3 MSH2 ZYX PSMC1 CSTF2T YLPM1 ABRAXAS2 RANBP10 CBX1 IGF2BP1 CDC37 TGFBR3 GLMN NUDT3 RAP1B WDR33 AKAP8L GBA1 APLP2 PXN GALT TCEA1 WARS1 FTO HNRNPUL2 BAIAP2L1 HSPA8 THOP1 CAPZA2 TOP2A ERVK3-1 IGF2BP2 C9 EIF4G1 KDM4A TUBB4B SNRPA1 LZTFL1 VAV2 MYEF2 COPS3 TPD52L2 PPP1R8 COPS4 RNF123 GINS4 CUL4B FARSA TIPRL GALNT2 ELAC2 PPP2R2A SART3 AP1M1 HSPH1 DDX3X METRN AP2A1 DCPS CTPS2 PSMD13 RABGAP1 MARCKS MCAT NUP62 PRIM2 COASY PALM KLHL40 DRAP1 RHOA HP1BP3 SNRPD3 ACOT11 CLU RRAS GMPPB MRC2 PLPBP WDR43 COPS5 APP NUF2 TMOD2 SEMA3F CHEK1 PHF5A DNAJB1 DKK1 COL2A1 TPMT ALDH1A1 SPAG7 SRI HAT1 TNPO1 FNBP1L GFPT2 FBXO2 AP1S2 HPRT1 DCTN6 CNOT1 NLGN2 SF3B4 METAP2 DDB1 FAHD1 ARL3 RAB13 CLASP2 SRP54 STK26 RFC3 METAP1 PSMB5 TPRKB FARP1 DIAPH1 CLUH PDIA5 PAPSS1 PDIA4 NUCLEOLIN PSMG3 SRP9 DCTN5 SDCBP CDK1 MMS19 MAP1B SBDS SEPTIN2 SLC38A10 CRYZL1 BLVRA IARS2 DOCK7 PSMB4 TSNAX ITIH1 UMPS CNOT9 CPSF2 EIF2B1 CRYZ F5 CARM1 VTN PTPRZ1 FAM50A MMP10 HGS MVD AGFG1 PPIL2 ARPC4 CTPS1 RIF1 SAE1 GLG1 ELOB DNAJA2 PES1 AAK1 CDK2 RPL27A ZRANB2 ANXA5 QTRT1 YWHAE RPL23A RABGGTB CRK RPLP2 DPYSL5 GSK3B CPSF7 CEMIP2 P3H1 MYADM IRF2BP2 SETD3 DNAJC8 STMN1 BAG3 PDRG1 UPF3B LSM12 PARN ADAMTSL1 GALK1 SLIT1 USP13 GRPEL1 PTK2 GANAB L3HYPDH PFDN4 GPX4 CDC42 IPO9 NELFCD LSM4 NME1-NME2 MICAL1 LEO1 F9 BRD2 CCT3 MOV10 PDS5A USP19 ITGAV RUVBL1 ARFIP1 PPP4R1 CHEK2 OLA1 TTC1 KPNA4 CBX3 GGA1 RPS3 EMG1 ARIH1 PML CCDC80 DYNC1H1 GATAD2A ZC3HAV1L PIK3R4 CSNK2B BZW1 PACSIN3 MMP11 POLR2B SOS1 JCHAIN TUBB1 NOLC1 B4GALT4 SMARCD1 TRAP1 BAIAP2 MDH2 SMARCC2 YKT6 SCRN1 NAA10 GFUS AKAP12 MED1 BAZ1B MVB12B SMC1A PSMB6 HNRNPL TOP1 SF3B1 AK2 EXOC7 BABAM2 TUBA1A STAM2 SERPINH1 MTMR12 KRT1 CAPN7 POLR1A GLO1 GGPS1 PSIP1 GALC ERH POLD2 SF3B2 H1-0 UBR4 LSM8 EPS15L1 ACOT7 LSM3 ACTR10 BAX ITIH3 ANGPT2 EIF6 RALBP1 BTF3 AGO2 TPI1 PDCD10 BTF3L4 FLCN CDC42BPB TAF15 TCP1 ATG5 HGH1 TUBB3 PCOLCE NUDCD2 COL12A1 RAVER1 CAMK2D TMED10 NCKAP1 PAF1 DCTN3 C7 NAA25 LCAT HIP1 AIMP1 CTNNBL1 APRT HSPB1 VPS33A SYNE2 XPNPEP1 CNDP2 HIKESHI RAD21 TOM1L1 MAPRE3 KDM1A CACYBP CSTF2 TIMP2 DCAF7 WBP11 GFPT1 UBE2S INTS13 TTC23L SIRT6 EML1 UBFD1 PKN1 NEK9 PRDX5 RBMX ATP6V1H PRPSAP1 RDX OSTF1 AHCY ARAP1 UTRN MAP2K1 TRIM47 NSMCE4A GRB2 APOH HDAC6 TIMP1 MAGEA4 PSMA1 NUP58 ARF5 ANKRD40 CCT6B PSME1 DAZAP1 GTF2F1 LGALS3 LAMP1 EEF1A2 RNF114 B4GAT1 TRIP13 CHORDC1 SRR CHST14 WDR47 HECTD1 GOLGB1 CNN3 CCT5 DHX29 PEBP1 PRPF4 DNAAF10 GRWD1 EIF4G2 PITPNB FGFR1 DHX16 PPME1 MYO1C UBE4A EIF5B NIT1 NARS1 UBA6 CLSTN1 SUPV3L1 SF3A3 LSM6 NOAZFP ALYREF ELAVL1 ETF1 ACTR2 POLR1D HERC4 RBM26 PDLIM7 METTL5 CAST XPO1 HDLBP PLAU PPID B4GALNT1 ITGB1 SDSL ANP32E DDX5 BLOC1S2 DIS3 PAFAH1B2 QRICH1 PRKAA1 EXOSC4 UCHL1 CHAMP1 PBDC1 ZFR API5 CDK5RAP3 RBM3 RPS21 ACAT2 COPZ1 LTBP4 ADGRE5 LRRC20 ATP6V1D PDIA3 XRN1 NAMPT MAPRE1 TRIP10 POP1 SNRNP200 RPL6 TNPO3 DDI2 SEPTIN6 QDPR EIF2B3 CSK ARF4 MED14 VAC14 EIF2S3 OSBPL9 MTMR9 SNX27 ARHGAP17 RAB28 EIF5A CAPN1 FGG TATDN1 VBP1 MCM3 PLOD2 ARMC1 ZFAND1 MCM5 RAP1GDS1 PRCC CRIP2 SEMA4C PRPF31 TBCC HNRNPD UBQLN4 SIN3A XPO7 ATL3 RNPS1 IGFBP2 EIF2B2 PCMT1 ARL8B DNM2 EXOSC2 HARS1 ZC3H4 TBCD FBXL18 CUTC RPS9 GNB1 SSRP1 PPP1R10 EPB41L2 LMNA TARS1 FXR1 NOP56 RAB5A SEMA3D LSM7 RMDN1 ARHGAP12 UBA1 A1BG PRKAR1A ARID3A RACK1 RNPEP POLR2A EGLN1 ILKAP EIF3G UCK2 EPN2 BYSL TKFC SLTM PGLS PFKP LYN YARS1 EDN1 SNRPC EWSR1 NELFE CPNE1 STX12 PALLD DEK DCTN1 PAFAH1B1 PFDN6 RAB22A PFAS YPEL5 DPP9 LIG1 PRPS1 AGO1 PGM3 PSME2 SNRPB2 FLII STAT1 ALDOA FERMT2 SMC4 AP2S1 TPP1 LIN7C PDIA6 AP2A2 TXN M6PR GABARAP ENAH ARHGEF11 CSDE1 QSOX1 CFDP1 MYH10 BRCC3 TFPI EPRS1 DDX17 UBE2R2 NEDD1 SEC31A ATP6V1C1 ZNF207 AK1 CNOT4 NCOA5 CAP2 PPIL4 LRWD1 DNAJB4 GSK3A YTHDF3 PPP1CB INPPL1 DCAF16 DNAAF5 AFDN PARVA RPS7 UBXN7 PTPRF NLE1 HINT1 DCTD TSSC4 TAOK1 HNRNPA2B1 PTBP1 NASP AVEN MT2A TDP1 MED15 UBE2O C5 CSRP2 LARS1 ZMYND8 NUDT16 ACAA2 GNAI3 PARK7 NF2 ADSS2 RPS27A PPA1 IMPDH2 RAE1 EIF2B5 RNH1 AAMP UBA2 IDH2 OPA1 PRMT7 MST1 CHMP2A CHMP1B USP48 CSTB RPL36 GET4 WDR4 FAT4 PAK2 PANK4 NAPA CUL3 SF3A2 ATIC ANAPC7 IREB2 GPC3 HNRNPA3 FMNL2 CLASP1 RTF2 MCM6 AK3 PREP STAG2 CSRP1 VPS35L AP3S1 FHL2 GET3 ANKMY2 PKM ARF6 ZC3H13 RBBP4 SRC SRRT TRIM25 RANBP9 CHMP5 EIF4A1 VPS13C PPP6R3 CIAO3 LTBP1 DCXR DUT YWHAH KPNA1 AP3M2 PUS1 HMCN1 DCAF8 EHMT2 PPP1R21 VASP WDR89 MOB3A PAIP2 HEXB COMMD1 CTSV RSL1D1 AP3B1 TBCB RPS15A NRAS ESD THOC6 DCTN2 RABL6 MEX3A STAMBP OGT ALB CPOX CCAR1 RPIA COMMD3 FKBP3 FN3K DSTN AP1B1 LPP F2 PSAT1 WDR77 PITPNC1 CCT7 DUSP12 FAT1 RRP12 NT5C3B TRRAP WASHC4 KIF21A EXOSC1 TENM2 ACTN4 MAT2A COG4 GNL1 ARL6IP1 MVP EIF2S2 NGLY1 NSF UPF2 HSPA5 XTBD1 CYRIB BUD23 ATG4B SLC3A2 OCRL XRCC1 SH3GL1 APLP1 RAB4A DARS1 EIF1AX VPS52 PDCD5 HMGB2 SRSF7 CXADR UBE2L3 GAPDHS SH3GLB2 USP39 PSMD10 NUFIP2 APEX1 ADAR TP53I3 NOTCH3 MACF1 CSTF1 ABHD17A ARHGEF2 FGB SHMT1 SCFD1 PPP4R3A RTN3 RPS12 DIABLO LYPLAL1 SMC2 GPS1 MSN CCDC6 SMARCA5 USP8 EIF5 BROX CNOT6L LAMB2 NCSTN RO60 EHD4 THUMPD1 PSMD9 NAGK NELFB ZC3H14 IGF2BP3 COL11A1 NUDC GSPT1 FSD1 F10 SNTB2 PSMA3 POLR3C SERPINA7 RRP9 GNAI2 UCHL5 USP9X MAP2K2 THRAP3 LUC7L2 TEX30 RSU1 PBX2 FUBP3 CSNK2A1 TP53BP1 ATP5F1A PUF60 PPP1R14B ZWILCH MTMR2 RSL24D1 LRRFIP1 RAB35 XRN2 CIAPIN1 CHID1 CHMP1A DCTN4 RPLP0 CLTC PTRHD1 CUL1 DDX1 TUFM PSMB2 PPIF ZW10 RPL4 RPL27 FN1 EIF4G3 TIA1 ACTR3 RANBP2 PLCB3 LASP1 SNRPE CRMP1 HDGFL3 PSMB3 CCT6A HUWE1 SPTBN1 HOXB4 PLRG1 HDAC2 PSPC1 FSTL3 B3GAT3 ZNF830 ZPR1 AP1S1 EXOSC9 DPP3 RAN FGF20 RPL35 RPL12 SMG1 EIF4A2 DDX21 GPHN HSPA14 HNRNPA0 PPP2R1B DST ZNF706 GSS FLNC POP7 ASPSCR1 WDR48 CIAO1 HNRNPLL PPWD1 FUS ADSL PSMD2 CTSB TBC1D15 CCN2 NOTCH2 EIF3L EML4 USP5 CAPRIN1 PRMT5 UBE2N SUPT16H LTA4H NHLRC2 PRRC1 MCM7 TUBGCP3 DYNC1I2 CAT RAP2B CLEC3B PCNP PTGES2 NECAP2 PTPN11 COG6 APPL1 F13B WBP2 SEPTIN10 COPB1 RPS11 CHRAC1 H1-5 GOT2 VPS29 RPL22 TTLL12 AP1G1 RAB7A NUDT12 DNPH1 IWS1 GYG1 GNAI1 ZMYM3 DHX15 GSN ECHS1 RAB11B SGTA RPL10A AHSG VAPB ELMO2 CAB39L PELO ZNF326 CCDC43 UBE2M PSMD6 QARS1 SCLY RPS24 TUBB6 PPP2CA AHNAK2 DOCK1 STIP1 STX7 SEC24B MAVS APOE FAM3C ILF3 SIRAL1 CCDC22 LNPEP FIS1 CKB RPA1 CORO1B CSNK1A1 SMYD5 OGFOD1 ATP6V1B2 ACTC1 NXN ANK3 VPS36 IFIT5 BABAM1 ABCF2 MTA2 ANGPTL4 PPP1CC FSCN1 PPP6R1 GNE HNRNPC LRCH3 PTPRS WDR45B COG7 UBE2E1 POLR1C SACS HSPD1 STRN3 SNU13 SMARCE1 SRPRA PSMD8 SUPT5H ADAM10 MRGBP HSPA2 PLOD3 EIF1AY CNN2 MSH6 TSC22D2 TARDBP DIDO1 UGDH PSMD11 TSN PDLIM5 PSMD14 LUC7L SEPHS2 LRP1 ETFA FLNA NUP155 PTP4A2 TBCA PLCG2 PGM1 BMP4 CDC40 DYNC1LI2 CFL2 BAG2 RBBP7 CC2D1B TSLIG3A JPT2 CCAR2 NUTF2 PLIN3 IGSF8 RPS19 TSLIG3B DUSP3 CUL5 SF3A1 ROBO1 TFRC ARMC6 AHNAK VWA1 FN3KRP MET EXOSC5 CARHSP1 PICALM RTRAF SEMA3C SRSF3 WASL PIN1 NUP214 CLIC4 NCAPG TENM3 MCM4 NAA50 EIF2A COMP CALB2 SF3B6 CDON PLS1 CPSF3 PCNA GPALPP1 SPIN1 GSR DDX46 SETMAR GCA YEATS4 UFC1 ISYNA1 RALY MYL6 ROCK2 PUM2 MBTPS1 GLOD4 POLR3A TM9SF3 HK1 TGFB1 NPM3 SAFB GGH CUX2 CAND2 POLR1F RTCB LOXL2 COL6A2 HPF1 NSUN2 MAPRE2 NRBP1 NUDT21 NDUFA8 NUP54 ARL2 NT5E CBFB PITPNA PRP4K DLD INTS4 COL18A1 TWF2 TBC1D9B ATP1A1 CLTA CCT8 ALDH9A1 NFXL1 PHACTR4 NFYC RPLP1 PLAA SPR NIBAN2 SRRM1 GTF3C4 BUB3 METTL3 VPS16 HSPE1 SEPTIN11 FAM91A1 SMS PNPO RPL8 NONO PPIA BSG AFP UBQLN1 COL5A1 DHX9 CHSY1 RPS4X STAT5B HDAC1 ELOC MAPK11 DYNLT1 CCDC9 SNW1 TTI1 RNF7 PRKDC DNM1L EIF4H IPO5 HIBCH SH3GLB1 LUC7L3 EXOC4 SEC23A AP2M1 ELP2 GCFC2 MTOR RECQL SFSWAP OLFM2 OGFR MAN1B1 SKIC8 PDE12 SKIC3 FMOD HTT MBNL1 TCOF1 GDF11 HSPBP1 PAAF1 MDH1 MRE11 PTPN23 ABCE1 VPS35 ENO2 GATAD2B CKAP5 ANKRD17 ILK MAP7D1 MAP2 PACS1 CD109 PLAUR LARP1 IGF2R RCOR1 EXOSC10 CLPB EIF3E SRM FJX1 KARS1 TUBB IGFBP4 CDKN2AIP RFC2 CARS1 C1QL4 CAPNS1 PPIE DHX38 PBK CCDC12 EEA1 OXR1 ROCK1 IMPACT PRDX1 CTNNB1 GNA13 DPH5 LRSAM1 XPOT PPAT SPAG9 ADNP PCGF2 YES1 CYFIP1 MID1 SERPIND1 SSB CHST11 RAB5C SNX9 CNP PPP1CA ACLY RPS5 FARSB NUP88 PPP6C DYNC1LI1 NCBP1 LRRC47 PRKG1 GYS1 COL1A1 ARID1A KHDRBS1 RPS14 PAIP1 AP3D1 HSP90B1 MMP15 CTNNA1 MARS1 PCYT1A TLE1 KRT9 TOP3A MKI67 COTL1 DTD1 RSF1 DDX23 TRMT5 MYH14 ARCN1 USP14 USP7 NPM1 VPS4B ASCC2 PDGFC COPG2 SUPT4H1 SLK GNG12 GEMIN5 PNKP BUD31 MAP2K4 VAT1 UBQLN2 RPL29 UNC45A ARHGDIA PURB TCERG1 AIFM1 VRK1 G3BP1 DIS3L2 ENY2 UBE2Q1 LUZP1 TXNRD1 COPS7A DBN1 TWF1 RPS3A A2M SRP14 FRG1 PCBP1 INF2 UBXN4 EML3 CST3 MON1B ELP1 PAPOLA KRT5 MED25 FXR2 RPL7A SPTAN1 ABCF1 MAP1S CMAS U2SURP ESYT1 RLIG1 AKR1A1 THY1 UBLCP1 TXNL1 DAG1 SEPTIN7 PSMD4 PSMA5 TRMT6 FAM20C PCID2 SWAP70 ATP6AP2 MFGE8 TMPO RRM2 SUB1 MAPT UBL4A OVCA2 CORO1C RPL21 NAA20 KNG1 EFEMP1 ADAMTSL5 SEC13 UBE2I APOB LANCL1 BCLAF1 PMVK VARS1 DTYMK IDE PPIB NOP58 VPS28 RBBP5 XRCC4 MAPK3 POLR2L CCT4 RHOC SNRPD1 ABI1 CS ICAM5 ADK PSMA7 IQGAP1 TLE3 PDZD11 EEF1E1 EDC3 EHD1 NPLOC4 GAPDH ADGRL1 NUMA1 ABI2 CCDC25 TIMM13 YAP1 RPS10 NUDT9 DPYSL2 POLA2 EDC4 LRBA HNRNPR RBM25 SMARCA1 TMOD3 CMPK1 POLR1G MARCKSL1 IRGQ PRKAR2A PRMT1 CYCS RAB3GAP2 SCRIB UBE2K CFAP251 PYGM ATP5F1B PSAP RALA TXNDC5 RBM17 PLXNB2 HNRNPA1 CAND1 TAX1BP1 IDH1 LYPLA2 GSTK1 ATXN2L SERPINF1 UBE2T CHMP3 FNTA GNAS TPR KIAA0319L NCS1 PCBP2 VPS26C GCLM QKI ADH6 PSMA2 THOC7 ACTBL2 RUVBL2 TBC1D13 NME3 ADAMTSL4 SMG9 SUGT1 HSPG2 POLR2H MON2 TK1 RPS13 SRSF9 COPE SERPINE1 EEF1D HBB EEF1A1 CLIC1 KRT10 KCTD5 BZW2 SYNCRIP PPT1 AHSA1 COPS8 RBM39 PYGB BLOC1S3 HMOX1 LUM VPS26A SEMA3A SMARCC1 FKBP1A CDK6 HK2 EPN1 SEC22B SERBP1 HNRNPDL GTF2F2 SLITRK6 FCHO2 COMMD8 RIPOR1 CTDP1 RPS2 RPL13 SCAF4 TBC1D23 GART OGN GIPC1 TOR1B MIF ENO1 AQR TUBA4A CIP2A U2AF2 GTF3C2 PLEKHF2 XPO5 RGN RFX1 PUM1 GLIPR2 ARPC1A CCNK NAP1L1 NME4 CRKL ADRM1 S100A11 GC SNX2 HEBP1 ACO1 DACH1 PTGES3 GPX3 HSPA13 TBCE SERPINA5 FBL PATZ1 MED16 GSTO1 RPL30 AP3M1 SERPINC1 DCK RBM8A PRMT3 IRF3 CWF19L1 MATR3 PSMG1 DUS3L ATP6V1A MED18 NCBP2 SRSF11 JUP C11orf68 EIF3I PPCS TLN1 PMM2 PGD ST6GAL1 PSMC3 THOC2 RCL1 CORO1A VIM YBX3 PLAT RAB10 PPP1R7 PACSIN2 TAF8 COPA TUT4 SLC6A17 ANXA6 ALDH7A1 PRPF38A TGFBI METTL1 HADH KDM3B CASK ARPC3 ADISSP ALKBH5 SFPQ USP15 G3BP2 MOB4 RBM15 SMU1 CMTR1 PSMB1 ALDOC GNPNAT1 MINDY3 MT1X EIF2B4 POLA1 ECM1 HMGA2 PFDN2 PWP1 TACO1 RBM12 NHEJ1 EIF4E2 AASDHPPT PHF6 BLOC1S1 PDS5B GPI CSE1L CAD RNF2 G6PD PSME4
